Source: Rummagene, which extracts columns of genes from supplementary tables. Genes are given as human symbols even where the study used another organism, and not in the table's order.

Genes (1456): AASDH, AASS, ABCA12, ABCA5, ABCC10, ABCC2, ABCD4, ABCF1, ABCG5, ABHD16A, ABT1, ACAN, ACBD4, ACD, ACE2, ACHE, ACKR2, ACOD1, ACR, ACRV1, ACSF3, ACSL5, ACTL7A, ADA, ADAD2, ADAM8, ADAMTS14, ADAMTS2, ADAMTS4, ADAMTS9, ADAMTSL1, ADCY3, ADCY4, ADCY5, ADCYAP1R1, ADGRB2, ADGRE1, ADGRF5, ADGRG5, ADHFE1, ADNP, ADNP2, AEBP1, AFF3, AFP, AFTPH, AGBL5, AGGF1, AGK, AGMAT, AK1, AK7, AKAP1, AKAP11, AKAP12, AKAP13, AKAP3, AKAP6, AKIP1, AKT1S1, ALAS2, ALKBH1, ALOX5, ALPK3, AMBN, AMPD3, ANAPC16, ANGEL1, ANKLE1, ANKLE2, ANKRD24, ANKRD27, ANKRD33B, ANKRD35, ANKRD44, ANKRD53, ANLN, ANO2, ANO5, ANP32E, ANTXR1, AP3D1, AP5Z1, APOA2, APOB, APOBEC1, AQP6, AQR, ARAP1, ARAP3, ARFGEF1, ARHGAP21, ARHGAP23, ARHGAP32, ARHGAP44, ARHGEF10L, ARHGEF16, ARHGEF33, ARID4B, ARID5A, ARID5B, ARMC2, ARMC6, ARMCX2, ART1, ASCC2, ASGR2, ASH1L, ASXL1, ATG2A, ATG4B, ATG7, ATL3, ATM, ATOSA, ATP12A, ATP7B, ATXN7L3, AVPR1A, AWAT2, AXDND1, AZIN2, B3GALT5, BAIAP2, BAX, BAZ1A, BAZ2A, BBOX1, BCAP29, BCAR3, BCAS1, BCL2L14, BCL2L15, BCL9L, BCLAF3, BCOR, BCS1L, BDP1, BICDL2, BIRC3, BMAL2, BMS1, BPNT2, BRDT, BRME1, BRPF3, BRWD3, BSG, BSN, BTBD16, BTNL2, BTNL9, BUB1, C10orf62, C10orf67, C11orf42, C14orf39, C16orf46, C1QBP, C1QTNF6, C1orf185, C1orf94, C2CD3, C4BPA, C5, C7, C7orf25, CA12, CA2, CABYR, CACNA1I, CACNG1, CACTIN, CAGE1, CALB1, CALCOCO1, CALHM5, CAPN10, CAPZA3, CARD14, CARMIL1, CASKIN1, CASP8AP2, CAST, CATSPER4, CAVIN3, CC2D1B, CCBE1, CCDC127, CCDC141, CCDC146, CCDC15, CCDC154, CCDC160, CCDC178, CCDC181, CCDC183, CCDC198, CCDC27, CCDC30, CCDC38, CCDC6, CCDC60, CCDC68, CCDC73, CCDC78, CCDC81, CCDC88B, CCDC88C, CCDC97, CCHCR1, CCNK, CD109, CD164, CD22, CD244, CD248, CD28, CD34, CD40, CD68, CDADC1, CDC14A, CDC45, CDCA2, CDCA3, CDCA5, CDCA7L, CDCP1, CDH1, CDH12, CDH17, CDHR2, CDHR3, CDKL2, CDKL5, CDON, CELA1, CENPA, CEP120, CEP126, CEP128, CEP164, CEP170, CEP20, CEP350, CEP43, CEP55, CEP57, CEP63, CEP68, CEP78, CFAP126, CFAP20DC, CFAP210, CFAP410, CFAP418, CFAP43, CFAP45, CFAP57, CFAP61, CFAP70, CFDP1, CFI, CFTR, CHAD, CHCHD7, CHCT1, CHD1L, CHD6, CHGA, CHRD, CHRNB3, CHST15, CHST9, CIDEC, CIP2A, CIPC, CIT, CIZ1, CLCA1, CLDN15, CLDN20, CLEC4D, CLGN, CLHC1, CLIC3, CLIP1, CLIP3, CLIP4, CLMN, CLNK, CLPB, CLPTM1L, CLRN2, CMKLR2, CMSS1, CMTM5, CNDP2, CNGB1, CNTNAP4, CNTROB, COBL, COG1, COL12A1, COL1A2, COL20A1, COL22A1, COL27A1, COL3A1, COL4A1, COL4A2, COL4A4, COL6A6, COL9A1, COX18, CPAP, CPLANE2, CPN1, CPN2, CPT1A, CRADD, CREB3L3, CREM, CRHR2, CRLF3, CROCC, CROT, CRTAP, CRYBG2, CRYBG3, CSF1, CSF3R, CSN3, CTC1, CTCFL, CTSF, CTTN, CUL9, CWF19L2, CXCR3, CYP1A1, CYP7A1, DAB2, DARS2, DBF4, DBR1, DBT, DCBLD1, DCHS2, DCLK3, DCLRE1A, DCST1, DCTN1, DCTN3, DDX4, DDX41, DENND4A, DENND4B, DEPP1, DERA, DERL3, DEXI, DGKQ, DHRS1, DHX30, DHX32, DHX37, DHX8, DHX9, DIS3, DIS3L2, DISP2, DISP3, DKK3, DKKL1, DLEC1, DLG5, DLGAP5, DMPK, DMXL1, DNAAF1, DNAAF9, DNAI7, DNAJA3, DNAJB14, DNAJC13, DNER, DNTTIP2, DOCK10, DOCK5, DOP1A, DOP1B, DPH7, DPP10, DPYS, DRAXIN, DRC11, DRC9, DSC2, DSG2, DSG3, DTHD1, DZIP1, E2F1, E2F2, E2F4, E2F8, ECSIT, EFCAB6, EFS, EGFR, EHBP1L1, EHHADH, EIF2A, EIF4G1, ELF4, ELL, ELL3, ELOVL5, EME1, EMILIN2, EMP1, ENGASE, ENPEP, ENPP3, ENPP4, ENPP6, ENTPD3, ENTR1, EPAS1, EPB41L3, EPG5, EPHA1, EPHX2, EPRS1, EPS8L3, ERBIN, ERCC6, EREG, ERICH6, ERMP1, ERP27, ESF1, ETAA1, ETS2, EVC, EVC2, EXOC4, F2RL1, F8, FAAP24, FAM114A1, FAM135B, FAM151B, FAM184B, FAM193A, FAM221B, FANCG, FASN, FAXDC2, FBLIM1, FBXL5, FBXO24, FBXO36, FBXO43, FBXO47, FBXW8, FCHO2, FCSK, FETUB, FGD4, FGD5, FGF5, FHL5, FKBP15, FLT1, FLVCR1, FMO3, FMOD, FNDC7, FNDC8, FNIP2, FOXI1, FOXJ1, FRAS1, FREM2, FRMPD1, FRYL, FSCN3, FSD2, FSIP1, FSTL4, FSTL5, FUNDC2, FYB1, FYCO1, G2E3, GAB3, GAK, GAL3ST1, GAL3ST4, GARIN3, GARNL3, GAS2L2, GATB, GCC1, GCC2, GCFC2, GEMIN5, GEN1, GFI1B, GGA3, GGCX, GGH, GHR, GIMAP8, GIT1, GJA5, GJA8, GJC1, GKN1, GKN2, GLB1L2, GLI1, GLI2, GLIPR1, GMCL1, GNMT, GOLGA3, GOLGA5, GOLGB1, GOLM1, GPA33, GPAT2, GPATCH3, GPATCH4, GPC3, GPD1, GPIHBP1, GPLD1, GPR142, GPR15, GPR156, GPR183, GPR39, GPR50, GPRC5C, GRK1, GRPR, GSE1, GSTCD, GTF3A, GTF3C1, GUCY1A1, GUCY2C, GULP1, GUSB, GZMA, H6PD, HADHA, HASPIN, HCCS, HCFC1R1, HCK, HDAC4, HDAC6, HDHD3, HDX, HEATR3, HEATR5A, HEATR6, HECW1, HELB, HFE, HFM1, HHAT, HHATL, HHIPL1, HINT3, HIPK4, HLA-DMA, HLTF, HMGB4, HMGCL, HNRNPAB, HORMAD1, HPS1, HPSE, HR, HRC, HSD17B2, HSF5, HSPA12A, HSPG2, HTR1A, HTR3B, HTR6, HTR7, HYAL1, ICAM2, ICE2, IFIH1, IFNGR1, IFNLR1, IGF2R, IGFBP6, IGHMBP2, IGSF11, IGSF23, IGSF3, IGSF9, IHO1, IL12A, IL12B, IL12RB1, IL15RA, IL17F, IL17RA, IL17RC, IL1A, IL1B, IL24, IL5RA, INCENP, INPP5F, INTS1, IQCB1, IQCC, IQGAP1, IQGAP3, IRAK3, IRX6, ISG20, ISLR2, ITGA2B, ITGB3BP, ITGB5, ITGB8, ITIH2, IWS1, JADE3, JAKMIP3, JCAD, KATNIP, KCNA4, KCNE2, KCNH3, KCNK6, KCNK9, KCNQ3, KCNU1, KCNV2, KDM3B, KIAA0319L, KIAA0586, KIAA0753, KIAA0930, KIAA1210, KIAA1328, KIAA1671, KIAA1755, KIF11, KIF19, KIF20A, KIF20B, KIF21A, KIF2C, KIFC2, KLF12, KLHDC7A, KLHL10, KLK5, KLK6, KMT2A, KMT2C, KNDC1, KNL1, KRI1, KRT14, KRT19, KRT36, KRTCAP3, L2HGDH, LALBA, LAMA2, LAMA3, LAMB3, LCA5, LCMT1, LCMT2, LENG1, LENG9, LETM1, LGALS3BP, LGMN, LIG3, LINGO4, LIPG, LIPK, LMF1, LMNTD1, LMO7, LMTK2, LNPK, LNX1, LPIN1, LRCOL1, LRP11, LRP2BP, LRP8, LRR1, LRRC15, LRRC43, LRRC59, LRRC63, LRRC8E, LRRIQ3, LRRIQ4, LRWD1, LSR, LTBR, LTN1, LUZP2, MAGEB18, MAMDC2, MAML1, MAML3, MAMSTR, MANEA, MANSC4, MAP1A, MAP1S, MAP3K4, MAP4K1, MAP6, MAPKAPK3, MAPKBP1, MARCHF10, MARCHF7, MARCO, MAST4, MATN3, MBD3, MC4R, MCAT, MCCC1, MCF2L, MCM10, MCM2, MCM9, MCOLN3, MCTP2, MDC1, MEGF6, MEP1A, MERTK, METTL4, MFSD12, MFSD6, MGA, MGAT5B, MIA3, MICAL2, MIEF2, MIPOL1, MISP, MKI67, MLLT1, MLPH, MNMIP1, MOG, MORC3, MORN5, MOV10, MOXD1, MPHOSPH9, MPO, MRAP, MRE11, MREG, MRNIP, MROH2B, MRPL55, MRPS23, MRTFA, MSR1, MSRA, MTCL1, MTERF3, MTMR7, MTNAP1, MTTP, MUC20, MUCL3, MXRA8, MYBL2, MYBPC2, MYCBPAP, MYCT1, MYG1, MYH3, MYO10, MYO15B, MYOF, MYOM2, MYRF, NAALADL1, NAGK, NANOS2, NBAS, NBEA, NBEAL2, NCAPD2, NCAPG, NCF2, NCOR1, NCR1, NDC1, NDUFA10, NDUFV3, NEDD4, NEIL3, NELL1, NES, NEXMIF, NFATC2IP, NFE2L3, NFKB1, NFKB2, NHSL1, NIBAN1, NID1, NID2, NIPAL4, NKAPD1, NKPD1, NKX3-1, NLRC3, NLRC5, NMS, NMUR1, NOC2L, NOD2, NOL8, NOL9, NOP14, NOP2, NOTCH2, NOTCH3, NOX3, NOX4, NPAT, NPC1, NQO2, NR3C1, NRDE2, NRG1, NRK, NRP1, NSUN4, NT5E, NTF4, NTRK2, NUCB2, NUDT12, NUMA1, NUP107, NUP160, NUP210, NUP37, NUP85, NUTM1, NYAP2, OBSL1, OCA2, OCIAD1, ODR4, OFD1, OGFRL1, OLFML2B, OMA1, ORC5, ORC6, OSBPL10, OSBPL3, OSGIN1, OSGIN2, OSTM1, OTOP1, OTUD4, OXTR, P3H2, PADI1, PADI4, PAK1IP1, PALS1, PANX1, PAPPA2, PAQR9, PARP12, PASK, PCDH1, PCF11, PCGF6, PCNX3, PCNX4, PCYOX1, PDE3B, PDE4A, PDIA2, PDLIM2, PDP2, PDXDC1, PDZD2, PDZRN4, PEAK1, PEAR1, PEG3, PEMT, PER1, PERM1, PES1, PFAS, PFN4, PGAP6, PGD, PGM2, PHACTR2, PHACTR4, PHC3, PHF3, PHLDB3, PHTF1, PIDD1, PIGF, PIGG, PIK3AP1, PIK3C2G, PIK3R6, PIP5KL1, PIWIL4, PKD2L2, PKHD1, PKHD1L1, PKP3, PLA2G2C, PLA2G4E, PLA2G7, PLBD2, PLCB3, PLEK2, PLEKHG1, PLEKHG4, PLEKHG6, PLEKHS1, PLXNC1, PMFBP1, PML, PODNL1, PODXL2, POLD1, POLH, POLN, POLR1A, POLRMT, POPDC2, PPARGC1A, PPEF1, PPIP5K2, PPP1R13B, PPP1R13L, PPP1R16A, PPP1R26, PPP1R27, PPP1R36, PPP1R37, PRDM13, PRDM14, PRDM4, PRELP, PRF1, PRICKLE1, PRIMPOL, PRKAG2, PRKCH, PRKCSH, PRKG2, PRMT2IP, PRMT7, PROSER1, PROX2, PRPH2, PRR14L, PRR19, PRRC2C, PSMG2, PTCD2, PTGIS, PTGS2, PTPN13, PTPN22, PTPRJ, PUM3, PUS7, PUS7L, PWWP3A, PXMP4, PYM1, QRICH2, RAB11FIP2, RAB22A, RAB42, RABL6, RAD17, RAD18, RAD54L2, RADX, RAI14, RANBP10, RANBP2, RANGAP1, RAPGEF1, RARRES2, RARS2, RASAL1, RASEF, RB1CC1, RBFA, RBM44, RCSD1, REC8, RECK, REL, REPS2, RESF1, RET, RETSAT, REV1, REV3L, RFC1, RGL2, RGS10, RGS12, RGS22, RHBDD1, RHBDD3, RIC3, RIF1, RIMBP2, RIPK4, RMDN1, RNASEL, RNF144A, RNF157, RNF180, RNF32, RORC, ROS1, RP1L1, RPA3, RPGRIP1L, RREB1, RSPH1, RSPH4A, RSPH6A, RTBDN, RTKN, RTKN2, RTL9, RTN3, RTP1, RTTN, RUBCNL, RUNX3, RUSC2, RXFP2, RYR1, SACK1E, SALL3, SAMD11, SAMD7, SAP25, SARAF, SASS6, SBF2, SBNO2, SBSN, SCAPER, SCARF1, SCARF2, SCEL, SCFD2, SCLT1, SCML2, SCN11A, SCN4A, SCN5A, SCNN1B, SCYL3, SDCBP2, SDK1, SEC14L1, SEC16A, SEC16B, SEC24D, SEC31B, SEL1L, SEMA3E, SEMA3G, SEMA4A, SEMA4B, SEMA4C, SEMA4F, SEMA6C, SEMA7A, SENP6, SERINC3, SERPINA6, SERPINB10, SERPINB2, SERPINE1, SERPINF2, SETX, SFMBT2, SFR1, SFSWAP, SFT2D2, SFTPD, SGCA, SH3BP1, SH3BP4, SH3D19, SH3RF2, SH3TC1, SH3TC2, SH3YL1, SHANK2, SHCBP1L, SHOC1, SHROOM1, SHROOM3, SIGLEC1, SIK3, SIMC1, SIT1, SKIC3, SLAMF1, SLAMF8, SLC15A1, SLC15A2, SLC15A4, SLC16A1, SLC16A7, SLC1A1, SLC1A5, SLC27A2, SLC2A8, SLC30A2, SLC32A1, SLC33A1, SLC34A1, SLC35D3, SLC36A1, SLC37A1, SLC37A2, SLC38A12, SLC39A10, SLC39A12, SLC39A8, SLC44A2, SLC44A4, SLC44A5, SLC5A2, SLC5A5, SLC5A7, SLC6A19, SLC7A1, SLC9A1, SLCO4C1, SLCO5A1, SLIT1, SLITRK5, SLX4, SMARCAL1, SMC1B, SMCO1, SMIM23, SMYD3, SMYD4, SNCAIP, SNRK, SNTG1, SNX16, SNX20, SOAT2, SORCS3, SOWAHB, SOX30, SPACA1, SPACA3, SPAG16, SPAG17, SPAG5, SPARCL1, SPATA31G1, SPATA6L, SPATA7, SPATC1, SPATS1, SPHKAP, SPIDR, SPINT1, SPINT2, SPIRE2, SPMAP1, SPMIP6, SPN, SPOCD1, SPRTN, SPTA1, SPTY2D1, SPX, SPZ1, SRL, SSPN, SSTR2, SSUH2, STAP2, STARD8, STAU2, STEAP4, STIL, STIP1, STK17B, STK36, STN1, STPG1, STRA8, STX3, STXBP2, STYXL1, SUCO, SUN1, SURF2, SVEP1, SWT1, SYBU, SYCP1, SYCP2, SYNDIG1, SYNGR4, SYNM, SYNPO2, SYTL1, SYTL3, SYTL5, TAF3, TANC1, TANC2, TASOR, TBC1D10C, TBC1D32, TBC1D5, TBC1D8B, TBXAS1, TC2N, TCEANC2, TCF25, TCOF1, TDRD1, TDRD12, TDRD6, TDRKH, TEKT3, TEKTL1, TELO2, TEP1, TESPA1, TET2, TEX11, TEX14, TEX26, TEX264, TEX35, TEX36, TEX52, TFAM, TFF2, TFPI2, TG, TGFBRAP1, THRAP3, TIAM2, TIFA, TIMD4, TIMELESS, TJP2, TLCD1, TLCD5, TLR2, TLR3, TLR6, TLR7, TLR8, TM4SF20, TMC5, TMCO2, TMEM132E, TMEM144, TMEM176B, TMEM177, TMEM181, TMEM190, TMEM236, TMEM266, TMEM267, TMEM38B, TMEM70, TMEM81, TMPRSS11D, TMPRSS13, TMPRSS15, TMPRSS2, TNFRSF8, TNFSF14, TNRC6C, TNS1, TNS4, TOM1L2, TONSL, TOP3A, TOP6BL, TOPAZ1, TOPBP1, TOR1AIP2, TP53BP2, TPCN1, TRABD, TRAF3IP2, TRAK2, TRANK1, TRAPPC11, TRAPPC6A, TRH, TRIM21, TRIM25, TRIM26, TRIM35, TRIM42, TRIM47, TRIM65, TRIML1, TRIP13, TRMT10C, TRUB2, TSC1, TSC22D1, TSPAN1, TSPAN32, TSPYL1, TTC12, TTC22, TTC24, TTC3, TTI1, TTLL1, TTLL4, TULP2, TWNK, TXN2, UAP1, UBXN11, UGGT1, UGGT2, ULK2, UMODL1, UNC13B, UNC5CL, UPF3A, URB1, URGCP, UROS, USF3, USP36, USPL1, UTP20, VAPA, VARS2, VASN, VAV3, VCAN, VEGFD, VEZT, VILL, VIPR1, VMA12, VPS13A, VPS13C, VRK3, VTCN1, VWA7, VWF, WDR43, WDR53, WDR73, WDR76, WDR90, WDSUB1, WFDC1, WNK3, WRN, WWC2, XPA, XRRA1, XYLT2, YIPF5, YIPF7, YTHDF1, ZBBX, ZBTB17, ZBTB49, ZC2HC1C, ZC3H11D, ZDHHC1, ZDHHC13, ZFAND4, ZFC3H1, ZFP82, ZFPM1, ZFYVE21, ZFYVE26, ZHX2, ZMYND15, ZNF185, ZNF292, ZNF32, ZNF407, ZNF408, ZNF438, ZNF45, ZNF451, ZNF454, ZNF516, ZNF518A, ZNF532, ZNF541, ZNF622, ZNF667, ZNF692, ZNF777, ZNF791, ZNFX1, ZNRF3, ZPBP, ZSCAN20
Column: mmc10.xlsx-Table_S9-Unnamed_12

Genes (1459): AASDH, AASS, ABCA12, ABCA5, ABCC10, ABCC2, ABCD4, ABCF1, ABCG5, ABHD16A, ABT1, ACAN, ACBD4, ACD, ACE2, ACHE, ACKR2, ACOD1, ACR, ACRV1, ACSF3, ACSL5, ACTL7A, ADA, ADAD2, ADAM8, ADAMTS14, ADAMTS2, ADAMTS4, ADAMTS9, ADAMTSL1, ADCY3, ADCY4, ADCY5, ADCYAP1R1, ADGRB2, ADGRE1, ADGRF5, ADGRG5, ADHFE1, ADNP, ADNP2, AEBP1, AFF3, AFP, AFTPH, AGBL5, AGGF1, AGK, AGMAT, AK1, AK7, AKAP1, AKAP11, AKAP12, AKAP13, AKAP3, AKAP6, AKIP1, AKT1S1, ALAS2, ALKBH1, ALOX5, ALPK3, AMBN, AMPD3, ANAPC16, ANGEL1, ANKLE1, ANKLE2, ANKRD24, ANKRD27, ANKRD33B, ANKRD35, ANKRD44, ANKRD53, ANLN, ANO2, ANO5, ANP32E, ANTXR1, AP3D1, AP5Z1, APOA2, APOB, APOBEC1, AQP6, AQR, ARAP1, ARAP3, ARFGEF1, ARHGAP21, ARHGAP23, ARHGAP32, ARHGAP44, ARHGEF10L, ARHGEF16, ARHGEF33, ARID4B, ARID5A, ARID5B, ARMC2, ARMC6, ARMCX2, ART1, ASCC2, ASGR2, ASH1L, ASXL1, ATG2A, ATG4B, ATG7, ATL3, ATM, ATOSA, ATP12A, ATP7B, ATXN7L3, AVPR1A, AWAT2, AXDND1, AZIN2, B3GALT5, BAIAP2, BAX, BAZ1A, BAZ2A, BBOX1, BCAP29, BCAR3, BCAS1, BCL2L14, BCL2L15, BCL9L, BCLAF3, BCOR, BCS1L, BDP1, BICDL2, BIRC3, BMAL2, BMS1, BPNT2, BRDT, BRME1, BRPF3, BRWD3, BSG, BSN, BTBD16, BTNL2, BTNL9, BUB1, C10orf62, C10orf67, C11orf42, C14orf39, C16orf46, C1QBP, C1QTNF6, C1orf185, C1orf94, C2CD3, C4BPA, C5, C7, C7orf25, CA12, CA2, CABYR, CACNA1I, CACNG1, CACTIN, CAGE1, CALB1, CALCOCO1, CALHM5, CAPN10, CAPZA3, CARD14, CARMIL1, CASKIN1, CASP8AP2, CAST, CATSPER4, CAVIN3, CC2D1B, CCBE1, CCDC127, CCDC141, CCDC146, CCDC15, CCDC154, CCDC160, CCDC178, CCDC181, CCDC183, CCDC198, CCDC27, CCDC30, CCDC38, CCDC39, CCDC6, CCDC60, CCDC68, CCDC73, CCDC78, CCDC81, CCDC88B, CCDC88C, CCDC97, CCHCR1, CCNK, CD109, CD164, CD22, CD244, CD248, CD28, CD34, CD40, CD68, CDADC1, CDC14A, CDC45, CDCA2, CDCA3, CDCA5, CDCA7L, CDCP1, CDH1, CDH12, CDH17, CDHR2, CDHR3, CDKL2, CDKL5, CDON, CELA1, CENPA, CEP120, CEP126, CEP128, CEP164, CEP170, CEP20, CEP350, CEP43, CEP55, CEP57, CEP63, CEP68, CEP78, CFAP126, CFAP20DC, CFAP210, CFAP410, CFAP418, CFAP43, CFAP45, CFAP57, CFAP61, CFAP70, CFDP1, CFI, CFTR, CHAD, CHCHD7, CHCT1, CHD1L, CHD6, CHGA, CHRD, CHRNB3, CHST15, CHST9, CIDEC, CIP2A, CIPC, CIT, CIZ1, CLCA1, CLDN15, CLDN20, CLEC4D, CLGN, CLHC1, CLIC3, CLIP1, CLIP3, CLIP4, CLMN, CLNK, CLPB, CLPTM1L, CLRN2, CMKLR2, CMSS1, CMTM5, CNDP2, CNGB1, CNTNAP4, CNTROB, COBL, COG1, COL12A1, COL1A2, COL20A1, COL22A1, COL27A1, COL3A1, COL4A1, COL4A2, COL4A4, COL6A6, COL9A1, COX18, CPAP, CPLANE2, CPN1, CPN2, CPT1A, CRADD, CREB3L3, CREM, CRHR2, CRLF3, CROCC, CROT, CRTAP, CRYBG2, CRYBG3, CSF1, CSF3R, CSN3, CTC1, CTCFL, CTSF, CTTN, CUL9, CWF19L2, CXCR3, CYP1A1, CYP7A1, DAB2, DARS2, DBF4, DBR1, DBT, DCBLD1, DCHS2, DCLK3, DCLRE1A, DCST1, DCTN1, DCTN3, DDX4, DDX41, DENND4A, DENND4B, DEPP1, DERA, DERL3, DEXI, DGKQ, DHRS1, DHX30, DHX32, DHX37, DHX8, DHX9, DIS3, DIS3L2, DISP2, DISP3, DKK3, DKKL1, DLEC1, DLG5, DLGAP5, DMPK, DMXL1, DNAAF1, DNAAF9, DNAI7, DNAJA3, DNAJB14, DNAJC13, DNER, DNTTIP2, DOCK10, DOCK5, DOP1A, DOP1B, DPH7, DPP10, DPYS, DRAXIN, DRC11, DRC9, DSC2, DSG2, DSG3, DTHD1, DZIP1, E2F1, E2F2, E2F4, E2F8, ECSIT, EFCAB6, EFS, EGFR, EHBP1L1, EHHADH, EIF2A, EIF4G1, ELF4, ELL, ELL3, ELOVL5, EME1, EMILIN2, EMP1, ENGASE, ENPEP, ENPP3, ENPP4, ENPP6, ENTPD3, ENTR1, EPAS1, EPB41L3, EPG5, EPHA1, EPHX2, EPRS1, EPS8L3, ERBIN, ERCC6, EREG, ERICH6, ERMP1, ERP27, ESF1, ETAA1, ETS2, EVC, EVC2, EXOC4, F2RL1, F8, FAAP24, FAM114A1, FAM135B, FAM151B, FAM184B, FAM193A, FAM221B, FANCG, FASN, FAXDC2, FBLIM1, FBXL5, FBXO24, FBXO36, FBXO43, FBXO47, FBXW8, FCHO2, FCSK, FETUB, FGD4, FGD5, FGF5, FHL5, FKBP15, FLT1, FLVCR1, FMO3, FMOD, FNDC7, FNDC8, FNIP2, FOXI1, FOXJ1, FRAS1, FREM2, FRMPD1, FRYL, FSCN3, FSD2, FSIP1, FSTL4, FSTL5, FUNDC2, FYB1, FYCO1, G2E3, GAB3, GAK, GAL3ST1, GAL3ST4, GARIN3, GARNL3, GAS2L2, GATB, GCC1, GCC2, GCFC2, GEMIN5, GEN1, GFI1B, GGA3, GGCX, GGH, GHR, GIMAP8, GIT1, GJA5, GJA8, GJC1, GKN1, GKN2, GLB1L2, GLI1, GLI2, GLIPR1, GMCL1, GNMT, GOLGA3, GOLGA5, GOLGB1, GOLM1, GPA33, GPAT2, GPATCH3, GPATCH4, GPC3, GPD1, GPIHBP1, GPLD1, GPR142, GPR15, GPR156, GPR183, GPR39, GPR50, GPRC5C, GRK1, GRPR, GSE1, GSTCD, GTF3A, GTF3C1, GUCY1A1, GUCY2C, GULP1, GUSB, GZMA, H6PD, HADHA, HASPIN, HCCS, HCFC1R1, HCK, HDAC4, HDAC6, HDHD3, HDX, HEATR3, HEATR5A, HEATR6, HECW1, HELB, HFE, HFM1, HHAT, HHATL, HHIPL1, HINT3, HIPK4, HLA-DMA, HLTF, HMGB4, HMGCL, HNRNPAB, HORMAD1, HPS1, HPSE, HR, HRC, HSD17B2, HSF5, HSPA12A, HSPG2, HTR1A, HTR3B, HTR6, HTR7, HYAL1, ICAM2, ICE2, IFIH1, IFNGR1, IFNLR1, IGF2R, IGFBP6, IGHMBP2, IGSF11, IGSF23, IGSF3, IGSF9, IHO1, IL12A, IL12B, IL12RB1, IL15RA, IL17F, IL17RA, IL17RC, IL1A, IL1B, IL24, IL5RA, INCENP, INPP5F, INTS1, IQCB1, IQCC, IQGAP1, IQGAP3, IRAK3, IRX6, ISG20, ISLR2, ITGA2B, ITGB3BP, ITGB5, ITGB8, ITIH2, IWS1, JADE3, JAKMIP3, JCAD, KATNIP, KCNA4, KCNE2, KCNH3, KCNK6, KCNK9, KCNQ3, KCNU1, KCNV2, KDM3B, KIAA0319L, KIAA0586, KIAA0753, KIAA0930, KIAA1210, KIAA1328, KIAA1671, KIAA1755, KIF11, KIF19, KIF20A, KIF20B, KIF21A, KIF2C, KIFC2, KLF12, KLHDC7A, KLHL10, KLK5, KLK6, KMT2A, KMT2C, KNDC1, KNL1, KRI1, KRT14, KRT19, KRT36, KRTCAP3, L2HGDH, LALBA, LAMA2, LAMA3, LAMB3, LCA5, LCMT1, LCMT2, LENG1, LENG9, LETM1, LGALS3BP, LGMN, LIG3, LINGO4, LIPG, LIPK, LMF1, LMNTD1, LMO7, LMTK2, LNPK, LNX1, LPIN1, LRCOL1, LRP11, LRP2BP, LRP8, LRR1, LRRC15, LRRC43, LRRC59, LRRC63, LRRC8E, LRRIQ3, LRRIQ4, LRWD1, LSR, LTBR, LTN1, LUZP2, MAGEB18, MAMDC2, MAML1, MAML3, MAMSTR, MANEA, MANSC4, MAP1A, MAP1S, MAP3K4, MAP4K1, MAP6, MAPKAPK3, MAPKBP1, MARCHF10, MARCHF7, MARCO, MAST4, MATN3, MBD3, MC4R, MCAT, MCCC1, MCF2L, MCM10, MCM2, MCM9, MCOLN3, MCTP2, MDC1, MEGF6, MEP1A, MERTK, METTL4, MFSD12, MFSD6, MGA, MGAT5B, MIA3, MICAL2, MIEF2, MIPOL1, MISP, MKI67, MLLT1, MLPH, MNMIP1, MOG, MORC3, MORN5, MOV10, MOXD1, MPHOSPH9, MPO, MRAP, MRE11, MREG, MRNIP, MROH2B, MRPL55, MRPS23, MRTFA, MSR1, MSRA, MTCL1, MTERF3, MTMR7, MTNAP1, MTTP, MUC20, MUCL3, MXRA8, MYBL2, MYBPC2, MYCBPAP, MYCT1, MYG1, MYH3, MYO10, MYO15B, MYOF, MYOM2, MYRF, NAALADL1, NAGK, NANOS2, NBAS, NBEA, NBEAL2, NCAPD2, NCAPG, NCF2, NCOR1, NCR1, NDC1, NDUFA10, NDUFV3, NEDD4, NEIL3, NELL1, NES, NEXMIF, NFATC2IP, NFE2L3, NFKB1, NFKB2, NHSL1, NIBAN1, NID1, NID2, NIPAL4, NKAPD1, NKPD1, NKX3-1, NLRC3, NLRC5, NMS, NMUR1, NOC2L, NOD2, NOL8, NOL9, NOP14, NOP2, NOTCH2, NOTCH3, NOX3, NOX4, NPAT, NPC1, NQO2, NR3C1, NRDE2, NRG1, NRK, NRP1, NSUN4, NT5E, NTF4, NTRK2, NUCB2, NUDT12, NUMA1, NUP107, NUP160, NUP210, NUP37, NUP85, NUTM1, NYAP2, OBSL1, OCA2, OCIAD1, ODR4, OFD1, OGFRL1, OLFML2B, OMA1, ORC5, ORC6, OSBPL10, OSBPL3, OSGIN1, OSGIN2, OSTM1, OTOP1, OTUD4, OXTR, P3H2, PADI1, PADI4, PAK1IP1, PALS1, PANX1, PAPPA2, PAQR9, PARP12, PASK, PCDH1, PCF11, PCGF6, PCNX3, PCNX4, PCYOX1, PDE3B, PDE4A, PDIA2, PDLIM2, PDP2, PDXDC1, PDZD2, PDZRN4, PEAK1, PEAR1, PEG3, PEMT, PER1, PERM1, PES1, PFAS, PFN4, PGAP6, PGD, PGM2, PHACTR2, PHACTR4, PHC3, PHF3, PHLDB3, PHTF1, PIDD1, PIGF, PIGG, PIK3AP1, PIK3C2G, PIK3R6, PIP5KL1, PIWIL4, PKD2L2, PKHD1, PKHD1L1, PKP3, PLA2G2C, PLA2G4E, PLA2G7, PLBD2, PLCB3, PLEK2, PLEKHG1, PLEKHG4, PLEKHG6, PLEKHS1, PLXNC1, PMFBP1, PML, PODNL1, PODXL2, POLD1, POLH, POLN, POLR1A, POLRMT, POPDC2, PPARGC1A, PPEF1, PPIP5K2, PPP1R13B, PPP1R13L, PPP1R16A, PPP1R26, PPP1R27, PPP1R36, PPP1R37, PRDM13, PRDM14, PRDM4, PRELP, PRF1, PRICKLE1, PRIMPOL, PRKAG2, PRKCH, PRKCSH, PRKG2, PRMT2IP, PRMT7, PROSER1, PROX2, PRPH2, PRR14L, PRR19, PRRC2B, PRRC2C, PSMG2, PTCD2, PTGIS, PTGS2, PTPN13, PTPN22, PTPRJ, PUM3, PUS7, PUS7L, PXMP4, PYM1, QRICH2, RAB11FIP2, RAB22A, RAB42, RABL6, RAD17, RAD18, RAD54L2, RADX, RAI14, RANBP10, RANBP2, RANGAP1, RAPGEF1, RARRES2, RARS2, RASAL1, RASEF, RB1CC1, RBFA, RBM44, RCSD1, REC8, RECK, REL, REPS2, RESF1, RET, RETSAT, REV1, REV3L, RFC1, RGL2, RGS10, RGS12, RGS22, RHBDD1, RHBDD3, RIC3, RIF1, RIMBP2, RIPK4, RMDN1, RNASEL, RNF144A, RNF157, RNF180, RNF32, RORC, ROS1, RP1L1, RPA3, RPGRIP1L, RREB1, RSPH1, RSPH4A, RSPH6A, RTBDN, RTKN, RTKN2, RTL9, RTN3, RTP1, RTTN, RUBCNL, RUNX3, RUSC2, RXFP2, RYR1, SACK1E, SALL3, SAMD11, SAMD7, SAP25, SARAF, SASS6, SBF2, SBNO2, SBSN, SCAPER, SCARF1, SCARF2, SCEL, SCFD2, SCLT1, SCML2, SCN11A, SCN4A, SCN5A, SCNM1, SCNN1B, SCYL3, SDCBP2, SDK1, SEC14L1, SEC16A, SEC16B, SEC24D, SEC31B, SEL1L, SEMA3E, SEMA3G, SEMA4A, SEMA4B, SEMA4C, SEMA4F, SEMA6C, SEMA7A, SENP6, SERINC3, SERPINA6, SERPINB10, SERPINB2, SERPINE1, SERPINF2, SETX, SFMBT2, SFR1, SFSWAP, SFT2D2, SFTPD, SGCA, SH3BP1, SH3BP4, SH3D19, SH3RF2, SH3TC1, SH3TC2, SH3YL1, SHANK2, SHCBP1L, SHOC1, SHROOM1, SHROOM3, SIGLEC1, SIK3, SIMC1, SIT1, SKIC3, SLAMF1, SLAMF8, SLC15A1, SLC15A2, SLC15A4, SLC16A1, SLC16A7, SLC1A1, SLC1A5, SLC27A2, SLC2A8, SLC30A2, SLC32A1, SLC33A1, SLC34A1, SLC35D3, SLC36A1, SLC37A1, SLC37A2, SLC38A12, SLC39A10, SLC39A12, SLC39A8, SLC44A2, SLC44A4, SLC44A5, SLC5A2, SLC5A5, SLC5A7, SLC6A19, SLC7A1, SLC9A1, SLCO4C1, SLCO5A1, SLIT1, SLITRK5, SLX4, SMARCAL1, SMC1B, SMCO1, SMIM23, SMYD3, SMYD4, SNCAIP, SNRK, SNTG1, SNX16, SNX20, SOAT2, SORCS3, SOWAHB, SOX30, SPACA1, SPACA3, SPAG16, SPAG17, SPAG5, SPARCL1, SPATA31G1, SPATA6L, SPATA7, SPATC1, SPATS1, SPHKAP, SPIDR, SPINT1, SPINT2, SPIRE2, SPMAP1, SPMIP6, SPN, SPOCD1, SPRTN, SPTA1, SPTY2D1, SPX, SPZ1, SRL, SSPN, SSTR2, SSUH2, STAP2, STARD8, STAU2, STEAP4, STIL, STIP1, STK17B, STK36, STN1, STPG1, STRA8, STX3, STXBP2, STYXL1, SUCO, SUN1, SURF2, SVEP1, SWT1, SYBU, SYCP1, SYCP2, SYNDIG1, SYNGR4, SYNM, SYNPO2, SYTL1, SYTL3, SYTL5, TAF3, TANC1, TANC2, TASOR, TBC1D10C, TBC1D32, TBC1D5, TBC1D7, TBC1D8B, TBXAS1, TC2N, TCEANC2, TCF25, TCOF1, TDRD1, TDRD12, TDRD6, TDRKH, TEKT3, TEKTL1, TELO2, TEP1, TESPA1, TET2, TEX11, TEX14, TEX26, TEX264, TEX35, TEX36, TEX52, TFAM, TFF2, TFPI2, TG, TGFBRAP1, THRAP3, TIAM2, TIFA, TIMD4, TIMELESS, TJP2, TLCD1, TLCD5, TLR2, TLR3, TLR6, TLR7, TLR8, TM4SF20, TMC5, TMCO2, TMEM132E, TMEM144, TMEM176B, TMEM177, TMEM181, TMEM190, TMEM236, TMEM266, TMEM267, TMEM38B, TMEM70, TMEM81, TMPRSS11D, TMPRSS13, TMPRSS15, TMPRSS2, TNFRSF8, TNFSF14, TNRC6C, TNS1, TNS4, TOM1L2, TONSL, TOP3A, TOP6BL, TOPAZ1, TOPBP1, TOR1AIP2, TP53BP2, TPCN1, TRABD, TRAF3IP2, TRAK2, TRANK1, TRAPPC11, TRAPPC6A, TRH, TRIM21, TRIM25, TRIM26, TRIM35, TRIM42, TRIM47, TRIM65, TRIML1, TRIP13, TRMT10C, TRUB2, TSC1, TSC22D1, TSPAN1, TSPAN32, TSPYL1, TTC12, TTC22, TTC24, TTC3, TTI1, TTLL1, TTLL4, TULP2, TWNK, TXN2, UAP1, UBXN11, UGGT1, UGGT2, ULK2, UMODL1, UNC13B, UNC5CL, UPF3A, URB1, URGCP, UROS, USF3, USP36, USPL1, UTP20, VAPA, VARS2, VASN, VAV3, VCAN, VEGFD, VEZT, VILL, VIPR1, VMA12, VPS13A, VPS13C, VRK3, VTCN1, VWA7, VWF, WDR43, WDR53, WDR73, WDR76, WDR90, WDSUB1, WFDC1, WNK3, WRN, WWC2, XPA, XRRA1, XYLT2, YIPF5, YIPF7, YTHDF1, ZBBX, ZBTB17, ZBTB49, ZC2HC1C, ZC3H11D, ZDHHC1, ZDHHC13, ZFAND4, ZFC3H1, ZFP82, ZFPM1, ZFYVE21, ZFYVE26, ZHX2, ZMYND15, ZNF185, ZNF292, ZNF32, ZNF407, ZNF408, ZNF438, ZNF45, ZNF451, ZNF454, ZNF516, ZNF518A, ZNF532, ZNF541, ZNF622, ZNF667, ZNF692, ZNF777, ZNF791, ZNFX1, ZNRF3, ZPBP, ZSCAN20
Column: mmc10.xlsx-Table_S9-Unnamed_13

Genes (246): ACAD10, ACTR10, ADAMTS20, AEBP1, AGT, ALK, AMTN, ANKRD11, ANPEP, ANXA1, AP1G2, AP3D1, APRT, ARHGAP22, ARHGAP31, ARHGEF10L, ARL6IP6, ARRDC2, ART4, ATG4B, B3GALT2, B3GAT1, BRINP2, BTBD16, BUB1, C1orf141, C5, C6, C9, CABIN1, CAPN10, CASR, CCDC127, CCDC15, CCDC175, CCNI, CD3E, CDK5RAP2, CEMIP2, CEP78, CFAP221, CFAP43, CFAP45, CHRNE, CLPTM1L, CLVS1, CNGB1, CNTLN, COL12A1, COL15A1, COL9A3, COQ9, CST6, CTSK, DBF4, DCLK3, DCPS, DDX20, DGKG, DHX16, DHX30, DHX37, DIS3L2, DLG5, DMP1, DSG2, E2F2, E2F6, EEA1, EIF5B, ELANE, ELAPOR1, ELF3, EMILIN1, ERAP1, ERICH3, ERICH6, ESPL1, EVPL, EXOSC3, FAAP100, FAM204A, FAM216A, FAM221B, FAT2, FBXO24, FGF21, FREM1, FYCO1, GCDH, GINS4, GLDN, GPSM3, GSX2, GTF3C1, HDAC6, HIVEP3, HTATSF1, IBTK, ICAM5, IL1RAP, IL22RA1, IL2RA, INCENP, INSYN2A, JMJD1C, KCTD19, KMT2C, KRT4, LAMA1, LDHD, LINGO4, LIPT2, LRP3, LRR1, LRRC23, LRRC43, LRRIQ4, LSM14B, LSS, MAMSTR, MARK3, MAST4, MCTP2, MDM4, MEAK7, MED13, MEP1A, MINDY2, MMP13, MMRN1, MRPS18B, MYBPC3, MYCBPAP, MYOF, MYRF, NAPEPLD, NBAS, NCAPG, NDUFS6, NGFR, NLRC3, NME8, NMNAT1, NOD2, NOSTRIN, NPL, NQO2, NRK, NSMCE1, NVL, OCLN, ODF2L, OSGIN1, PAX8, PENK, PHACTR4, PHRF1, PIBF1, PIGV, PIP5K1A, PLA2G7, PNPLA2, PPIP5K2, PRKN, PROCA1, PRR14, PTGER4, PTGS1, PTPN22, PTPRJ, PUM3, PWWP3B, R3HCC1, RABL6, RAG1, RESF1, RFNG, RIPK2, RNF17, RNF212B, RNH1, RRBP1, RSAD2, RTN1, RYR1, S100A14, SALL3, SAMD7, SCYL1, SEMA4A, SEMA5B, SETX, SIGLEC1, SIK2, SLC10A2, SLC25A40, SLC44A5, SLC5A8, SLC9C1, SLF1, SMG6, SNAPC4, SNRK, SNX25, SPTBN2, SPTY2D1, STAB2, STARD10, STARD3, STRA8, STXBP5, TBC1D17, TFRC, TGFBI, TMEM144, TMEM154, TOP2A, TOPAZ1, TP53I13, TRANK1, TRPV6, TSHZ3, TSPAN1, TTC1, TTLL4, TYK2, UBA1, UMODL1, USF3, USP24, VARS2, VIP, VWCE, WAPL, WDR90, WHR1, WNK4, XYLT1, ZBTB40, ZC3H3, ZFAND4, ZNF202, ZNF483, ZNF516, ZNF541
Column: mmc10.xlsx-Table_S9-Unnamed_15; mmc10.xlsx-Table_S9-Unnamed_16

Genes (578): AACS, AASS, ABCA5, ABCC10, ABCC8, ABHD16A, ABHD18, ACE2, ACOT6, ACSL5, ADAD2, ADAM8, ADAMTS20, ADAMTSL1, ADAR, ADCY9, ADGRF5, AFAP1L2, AFF1, AGPAT4, AGT, AKAP1, AKAP13, AKAP3, AKAP6, AKAP9, AKNA, ALKBH4, ALPK3, AMPD3, ANAPC1, ANKIB1, ANKRD24, ANKRD33B, ANKS3, AOPEP, APOA2, APOB, AQP3, ARAP1, ARAP3, ARHGAP17, ARHGAP30, ARHGEF10, ARHGEF10L, ARHGEF12, ARHGEF28, ARHGEF40, ARID4B, ARMC2, ASB16, ASB4, ASXL1, ASXL2, ASXL3, ATAD5, ATPAF1, AWAT2, BACH1, BCO1, BDP1, BIRC3, BOD1L1, BRD4, BRDT, BRINP1, BST1, BUB1, C10orf71, C16orf46, C1RL, C2orf69, C4BPA, C7, C8orf33, CA12, CABYR, CACNA1I, CACUL1, CALR, CARMIL2, CASS4, CATSPER4, CBLIF, CCDC22, CCDC42, CCN5, CCNG1, CD101, CD47, CD99L2, CDC45, CDH6, CDK5RAP1, CDK5RAP2, CENPQ, CEP104, CEP126, CEP162, CEP63, CFAP157, CFAP221, CFAP69, CFAP95, CFP, CGN, CIMIP6, CINP, CKAP2L, CLCA1, CLDN1, CLIP1, CLK2, CLRN2, CLU, CNOT12, CNTN2, COBL, COIL, COL15A1, COL16A1, COL22A1, COL24A1, COL3A1, COL4A1, COL4A4, COL4A5, COL6A6, CORO2A, CPM, CPN1, CPNE5, CPSF2, CPT1B, CRACDL, CROCC, CRYBG1, CRYL1, CSF3, CSF3R, CTBP2, CTNS, CTSH, CXCR3, CYP39A1, CYTIP, DCAF6, DCHS2, DCTN6, DDX20, DDX42, DDX60, DEMA1, DENND10, DENND5B, DGKQ, DGKZ, DHX9, DICER1, DIS3L2, DLGAP5, DMXL1, DPYS, DSC3, DSP, DYNC1I1, DYRK3, DYSF, EEF1D, EFR3B, EGFLAM, EHBP1, EIF2AK2, EIF4E1B, EIF4G1, ELL2, EPG5, EPHB6, ERAP1, ERICH3, ERN2, ESCO1, ESF1, ETV2, F8, FAM120B, FAM135A, FAM135B, FAM167A, FAM89B, FARP1, FASN, FAT4, FBF1, FCHSD1, FETUB, FMO3, FNDC9, FRAS1, FREM2, FRMD3, FSTL4, FUBP3, FYB1, FYCO1, FZD6, G6PC3, GABRE, GADD45GIP1, GAPDHS, GARNL3, GCC2, GCM1, GIPR, GK5, GLE1, GLI3, GOLGA3, GOLGB1, GOLIM4, GP2, GPATCH1, GPATCH2L, GPLD1, GPR107, GPR153, GPR84, GPRC5A, GPT, GUCY2D, GXYLT2, HAUS1, HAUS8, HDAC6, HECW1, HJURP, HMGCLL1, HSPA4, HSPBP1, HSPG2, HTR6, HTR7, IFNK, IGF2R, IGFALS, IGSF9B, IL12B, IL15RA, IL17C, ILF3, IMMP1L, IMPG1, IMPG2, INCENP, INHBC, INPP5J, INTS1, INTU, IPO4, IRX4, ITGA3, ITGA5, JADE3, JHY, KANK4, KANSL1L, KCNK10, KCNV2, KCTD19, KDM2B, KDM8, KIAA1210, KIAA1328, KIAA1671, KIAA1755, KIF17, KIF26B, KIF9, KLHL8, KMT2C, KNDC1, KRT13, KRT80, L1CAM, LACTB, LAG3, LAMA1, LAMC2, LHFPL7, LIG3, LIPA, LIPK, LMO7, LOXL2, LRRC15, LRRC4B, LRRC63, LRRC66, LYVE1, LYZL4, MADD, MAML3, MAN1A2, MANBA, MAOA, MAP3K20, MAPK8IP3, MED12L, MED13, MEGF6, MESP2, MFSD6, MGST1, MINAR1, MISO1, MKI67, MLLT1, MMAA, MMP8, MPP3, MRM2, MRNIP, MRPS2, MS4A1, MS4A2, MTCL2, MTTP, MYBBP1A, MYBL2, MYBPC1, MYBPC2, MYO15B, MYO18B, MYO1E, MYOM2, MYOM3, N4BP3, NBEAL2, NCAPD2, NCKAP5L, NCR1, NEFM, NHSL1, NID1, NIN, NLRP5, NOL11, NPAT, NPHP1, NPLOC4, NR1D2, NTN5, NUBP1, NUP210, NUP210L, NUS1, NUSAP1, OPTN, OTOL1, PACRGL, PAPOLG, PASK, PDCD6IP, PDZD2, PEX1, PEX2, PHETA2, PHRF1, PIF1, PIK3C2G, PIMREG, PIWIL2, PIWIL4, PKHD1, PKLR, PLA2G4E, PLAC8, PLB1, PLEKHG1, PLEKHG2, PLIN2, PLTP, PML, POLD1, POMGNT2, PPIP5K1, PPP1R26, PRADC1, PRAM1, PRKN, PROM2, PROSER1, PRUNE2, PSRC1, PTK2B, PTPDC1, PTPN14, PTPRF, PUS7L, PWWP3A, PWWP3B, RABL6, RBBP8NL, RCHY1, RECQL5, RELCH, REXO4, RFTN1, RGS12, RGS22, RHBDD3, RHOBTB1, RIC8A, RIF1, RILP, RIMBP2, RNASE10, RNASEL, RNF145, RNH1, RREB1, RTL9, RUBCN, RUSC1, RWDD2B, RXYLT1, S100PBP, S1PR4, SAMD14, SAMHD1, SAXO5, SBF1, SCN10A, SCNN1A, SCNN1G, SCP2, SCYL3, SDC4, SEC16A, SELPLG, SEMA7A, SETD2, SETX, SHBG, SHOC1, SIGLEC1, SIGLEC15, SLAMF8, SLC11A1, SLC11A2, SLC15A1, SLC2A12, SLC34A2, SLC35D3, SLC36A1, SLC37A2, SLC41A1, SLC46A3, SLC4A4, SLC5A7, SLC5A8, SLC7A10, SLF1, SMARCAL1, SMC6, SMPD1, SPAG16, SPAG4, SPATA16, SPDL1, SPEG, SPINK6, SPINT1, SPRTN, SPTA1, SRBD1, SRPRA, STARD8, STK36, STOX1, STYXL2, SULF2, SUSD1, SUSD3, SUSD4, SUSD6, SVOPL, SYCP1, SYCP2L, SYNGR2, SYNRG, TACR3, TAF1C, TAF4B, TANC1, TBC1D25, TECPR2, TEP1, TERF1, TFAP2C, TFF2, TGFBR2, TGM3, THSD1, TIAM1, TIAM2, TIGIT, TINAGL1, TINF2, TIPE1, TMEM101, TMEM255B, TMEM71, TMEM72, TMPRSS9, TNC, TNK1, TONSL, TREM2, TRIM25, TRIM66, TRIML1, TRPV5, TSC2, TSEN2, TSHZ3, TSPOAP1, TTC17, TTC27, TTC32, TTF1, TUBGCP5, TUT7, TXLNB, TYK2, TYW3, UBAC1, UBAP2, UBR1, UBXN10, UCP2, UGGT1, UNC45A, USP28, USP42, USP5, USP6NL, VCAN, VIL1, VIT, VPS37A, WDFY1, WDR44, WDR55, WDR72, WDR91, WNK4, XRCC3, XYLT2, ZBED4, ZC3H13, ZDHHC13, ZMAT1, ZMAT3, ZMYM5, ZNF106, ZNF142, ZNF18, ZNF335, ZNF385B, ZNF394, ZNF438, ZNF445, ZNF483, ZNF541, ZNF638, ZNHIT6, ZWILCH
Column: mmc10.xlsx-Table_S9-Unnamed_18

Paper: PMC8980745 (part 8 of 35)
